Paper: PMC10314046
Source: Rummagene, which extracts columns of genes from supplementary tables. Genes are given as human symbols even where the study used another organism, and not in the table's order.

Column: gutjnl-2022-327998supp001.pdf-0-Gene
Genes (7): ABCG2, CD24, CD44, GAPDH, LGR5, S100A10, SOX2
